Paper: PMC7047824
Gene lists read by software from the paper's tables and supplementary files (Rummagene). Names were converted to human gene symbols, whatever the organism studied; row order is not kept.

Column: fphar-11-00109.nxml--Primer
Caption: and CCL2 were synthesized by Sangon Biotech Co., Ltd. (Shanghai, China) and listed in **Table 1**  Real-time (RT)-PCR primersTNF-αReverseHMGB1IL-1βIL-1αCOX-2VCAM-1GAPDHiNOSRANTESIL-10IL-6IP-10CCL2
Genes (8): IL10, IL6, CCL2, CCL5, CXCL10, PTGS2, HMGB1, GAPDH
